Paper: PMC13653858
Source: Rummagene, which extracts columns of genes from supplementary tables. Genes are given as human symbols even where the study used another organism, and not in the table's order.

Column: v1.xml-Table_1-Genes; v1.xml-Table_2-Genes
Genes (19): BMP1, CCDC134, CREB3L1, CRTAP, FKBP10, IFITM5, KDELR2, MBTPS2, MESD, P3H1, PHLDB1, PPIB, SERPINF1, SERPINH1, SP7, SPARC, TENT5A, TMEM38B, WNT1

Column: 12519_2026_1086_MOESM1_ESM.docx-0-Genes; 12519_2026_1086_MOESM1_ESM.docx-1-Genes
Genes (14): ANO5, ATP6V0A2, COPB2, GORAB, IFIH1, LRP5, P4HB, PLOD2, PLS3, POLR3A, PYCR1, SEC24D, SGMS2, XYLT2
